Paper: PMC12316081 (part 1 of 2)
Source: Rummagene, which extracts columns of genes from supplementary tables. Genes are given as human symbols even where the study used another organism, and not in the table's order.

Column: FSB2-35-e21882-s006.xlsx-Hypothalamus-symbol
Genes (1474): FCRL5, GIMD1, JCAD, UMAD1, PPP1R10, TMEM132C, SI, BLTP3B, NLRP1, MGST2, FADS1, NLGN1, SCN4B, ZFP42, KCNH5, NUCB2, TMCC1, TNRC18, TFAP2B, TRAF5, NOBOX, TBC1D32, RFX6, DRC8, CD69, GBE1, PRKRIP1, PTBP2, EGFLAM, PRKCH, NUP93, DPPA3, CDH8, TMEM176B, CASP1, TIFAB, PBK, LRMDA, SYNGR1, GINS1, BCL6, DCXR, TMEM260, SYT14, FOXRED2, LYZL1, MALRD1, RPF1, COX7B2, ATP13A4, CADM3, PLCE1, PMPCB, GDAP1, RBM26, TNR, IQSEC3, CLIP4, SNX29, ST14, RMI1, TMEM171, MYO6, FARP1, NDUFB9, HMCN2, KCNJ12, PLA2G7, MCFD2, MRGPRF, YWHAZ, NOS1AP, RGMB, PDZRN4, UBE2E3, PALM2AKAP2, RPTOR, CELF4, RPA2, PLEKHM3, SATB2, NME8, COL1A2, LAMA3, MEGF8, CHAC2, PRCC, CRTC3, SBF2, GPATCH2, THSD7A, TOX, MEX3C, SLC26A5, TMEM14A, TAFA4, CXCL8, SHISA2, DIP2A, NDST4, RBM43, NFYB, PTPN3, MEF2A, NGF, PRIMA1, PDE6C, SNX18, ABTB1, AKAP9, WSCD1, HS3ST2, TSHR, KCNJ4, CNTNAP2, TMED10, SCN7A, TRIM48, MGMT, SDHAF2, UBE2U, BICC1, RPL10L, AGA, TMEM54, DCLK2, CAP1, GC, HBE1, YBX1, NAT10, GCM1, FIGNL1, WAC, PRKACB, VSTM4, GRIP1, F13B, ANXA3, ETAA1, LRRN3, SORT1, TCF12, MTX3, DKK4, CHST9, MAGI1, DHX35, GABRB3, MYOG, PCDH20, ROBO2, GNAT3, IQCM, GRIA1, ADGRF5, MGAT4C, TAF7, AMPH, MIER3, KRT9, OSBPL1A, NARS2, CPPED1, PLAAT1, SHROOM3, EPHA3, IGLL1, SACK1B, PPP4R2, CUL1, TDRD3, SPN, ERBB3, CDC50B, GALNT3, NUDCD1, TRIO, CYYR1, FYB2, S100A7, PI15, USP29, NMBR, VSTM2A, GPLD1, ST8SIA6, BMP4, SCGN, GUCY1A1, MAPRE2, DAP3, TNRC6C, PLXNA4, TMEM230, FAM222A, XPNPEP1, NDUFAF2, PLA2G2A, ITPRID1, NOL4L, WDR48, FAM170A, ITGAV, TMEM45A, SYT10, CEP135, AGBL4, RNPEP, OR5D14, CFAP299, GSPT1, TRPV3, SLC7A11, PSAPL1, CSTF2T, TP53INP1, GNPNAT1, TAPT1, TENM4, DOCK1, RBM11, ARSL, ZNF609, TNS1, ERBIN, RPRD1A, GGA2, STK32A, LMNTD1, GABBR1, MIS12, DNASE1L3, RRAS2, HMGCLL1, TCF7L2, NOVA1, GTF2IRD2, NECTIN3, POGLUT3, EDEM1, ADAD1, UBE2Q1, ADGRL2, DDX46, NRAP, ZNF692, CAVIN4, CTNNA2, ASTN2, BASP1, INTS4, SMIM23, FAM161A, CXCL13, CLDN10, MSC, CYP11A1, STK39, ANGPT4, NTPCR, CCNG1, ZCCHC14, RGS5, NRXN1, CDH11, SCHIP1, RAPGEF5, B4GALT1, NMT1, OR2AG2, TRAM1, GOLIM4, CCN2, CCSER1, TLK1, ABHD15, DTL, FRMD4A, SPRED1, ZSWIM5, ATP4B, THBS4, ATP2A2, ITGA1, MBD3L3, DENND2B, CHSY3, FAM171A1, PELI2, SOX6, EPHA1, MMRN1, SEMA5A, CTSH, CD34, APBB2, CBLB, GATB, SLC35F3, IL31RA, TACR3, CSMD1, GRIN3A, PBX1, NIPAL4, TTC39A, MS4A2, ARL15, C2CD5, SAG, AGPAT4, PDZRN3, IL13, PMP22, CACNA1E, TJP2, FLT3LG, LHX1, GLI2, ZNF621, SLC25A26, IGFBP7, MACC1, PIP5K1B, HTR4, INTU, PAX2, LARGE1, PIANP, SCEL, NRSN1, SLC2A9, DUSP14, FBXO25, LPIN2, IRX1, ESRRB, DLGAP1, VSIG10L2, ZNF263, PNPT1, AKAIN1, GRB10, RYR3, RGS17, SCN4A, PDE4B, STIM2, LOXHD1, AGL, RERGL, ANKRD55, HERC3, DBX1, CLTC, SV2C, TREM2, OR5AS1, RAB3IL1, PEAK1, CSNK1G3, AK8, VPS53, RMP64, LEMD2, HSPA1A, FAM162B, SORBS2, GPR88, MEX3B, TJP1, RARB, POLN, MAML2, COL6A6, UNC13B, ATXN1, SH3BP4, KLRC1, SCRT2, ACP5, UNC5CL, DNAH9, ABCA13, SUSD1, SLC17A8, PKNOX2, UBR1, AAK1, PMFBP1, BPI, ACP1, PEX5L, FAM107B, HAVCR1, RBFOX1, DACH1, LCORL, ZNF32, LDB3, CCDC85A, TDRD9, MTUS2, NCOA1, OPTN, ADCY2, ERN1, LGR5, TNFRSF13B, COL13A1, ICE1, PRDM5, FAM13C, PTPRD, PTF1A, RETREG1, HTR7, RNF215, SHANK2, SYNC, FAM169A, RGS7BP, EMCN, SYT4, H4C4, CSGALNACT1, ZC3H11A, HS3ST1, KCNH8, PTPRR, ID4, CPLANE1, CYLC2, DUSP23, EPN3, FRAS1, DCLK1, CDKAL1, SEM1, GPR161, USP6NL, FGF12, TTLL7, TAFA1, NPHP4, RAB5C, CRADD, GNAI1, CADM2, USP25, MTF1, USP13, CMAS, CD300LB, TMEM169, CEMIP, PTER, ANLN, SERPINA12, IL7, LRRC19, MYO1H, ITGA8, PSME4, ANGPT2, MAP3K14, DCUN1D5, CELF5, IRF6, SLIT2, ZNF385D, IZUMO3, GLP1R, UBR2, BEND7, GRIN2A, MEGF11, THSD4, DMRT2, SLC13A1, DNAJC25, TPK1, RRAGC, EPHA7, CD180, P3R3URF, MIS18A, CFAP54, SLC35B3, ADGRA3, DLG2, ATP11B, GABRB1, KHDC1L, IL1R1, TMEM252, AVPR1B, AUTS2, CYP26A1, CCDC126, CFDP1, ZNF569, TFF1, ATXN7, PPP1R1B, SEZ6L, DRC7, WDR33, VGLL4, LRP1B, GADL1, DMRTB1, PTH2R, KIF14, DNAJB8, FAT4, LMX1A, NAT1, SQOR, CEP112, CBLN2, STRBP, FBN3, TRIM67, DEFB112, PPARA, SPRY2, ATP6V1C1, SLC35E3, DHRS9, BORA, RNF144A, PHKB, GAB2, ENTREP2, CNNM2, BFSP2, KIF5C, VGLL3, TLR2, PTPRE, VRK2, SLIT3, DCC, FAM186B, CDH3, RBFOX3, GRM1, CGNL1, TMEM26, CCNJ, LANCL2, METRNL, STX18, SH3RF2, PTGS1, FOXP1, SCPEP1, RWDD2A, ECI1, PAXIP1, COBL, ERLN, ZFP62, OPCML, NEFM, RPA1, ARHGEF3, ITGB1, COQ7, PIK3C3, DSEL, RNF144B, SWAP70, PRPF3, FBXO30, TMEM232, HBP1, PIWIL4, TOP2B, POLR1F, LTA4H, FAM170B, CEP295NL, L3MBTL3, KATNAL2, NDUFAF1, LYPD1, STK32C, IRX6, FEZ2, CFAP20DC, MPHOSPH6, DGKB, NOX3, SLC25A13, CWF19L2, MND1, ARL5A, ANXA11, SPATA6, ZPBP2, IRS1, MAPK14, TMEM114, CRH, XIRP2, LRRC3B, GPC6, ME2, R3HCC1L, ZNF366, KBTBD7, A2M, FAM135B, NPR3, KLF12, THEMIS, AATF, TEK, UACA, THBS2, RPL22L1, PTCHD4, GABRA4, CACNA1D, DENND5A, CPNE9, TRIM24, DNAJC19, BTBD3, CRACR2A, SH3PXD2B, GSC, COBLL1, HPGD, SEC22A, POMK, TMC2, KCNMA1, TANC1, LARP1, TIAM1, SNX22, SNX24, CHST11, RORA, TBX4, LSM8, SOX17, KLHL1, ZYG11A, LGSN, MARCHF5, MMP16, RAD21, SLITRK5, DOCK10, OSMR, CCL1, BRD4, DCN, SHOC1, TMEM212, TM4SF4, TENT5C, PAK5, TBX20, TESK2, FAM78B, PUM1, FOXD2, CACNG7, NUF2, DGKG, ZBED5, MARK3, COL25A1, GLYAT, DYNLRB2, GYPA, DHX57, NVL, PPP1R9A, SNX11, ODF2L, PLAC8L1, PLPP3, MICOS10, TMEM117, PON2, GLO1, BACH2, ETV1, CEP162, ABCA4, KIAA1328, DTNBP1, DZIP1, HERC1, ISL1, SIPA1L2, ST6GALNAC3, TLR3, COX16, SLC44A4, ADAM18, CACNG2, CDH12, LARP4B, HDAC9, GRID2, SLC25A21, ITK, GCNT1, ARRB1, HAO1, TAC1, TBC1D5, ERCC3, DPYD, ERMP1, CRMP1, ART3, SSR3, NXPH1, ZNF804A, BMP3, GRAMD1A, ABTB3, IGF1, KHDRBS3, GPR25, MTPN, SLC22A7, EN2, CLIC5, SPRY1, NAALADL2, ARL5B, SCNN1G, HIPK3, MDFIC2, RSPO3, ASIC2, IMMT, TEX36, NR3C1, MLF1, RPS29, CHD2, PDE4D, LRRC4C, IMMP2L, GALC, LYSMD4, PDE7B, MYO10, SKIC8, FHIT, HMGXB4, NKAIN2, CARTPT, SH3GL3, RBMS3, RSPH6A, SLC5A4, SLC28A3, PKHD1, FAM110C, CA10, GABPA, ABCB5, MED4, TUBGCP5, NELL1, UNC5C, NEB, TMPRSS11F, RHOJ, IKZF1, CAMSAP2, C1GALT1, POLD3, CORO2B, SMYD2, SIN3B, METTL25, ZBTB35, BLOC1S2, HDGFL1, ACTL7A, IL17RB, NUDT12, FSHR, PRMT6, TMEM192, USP31, MLLT10, CREB3L2, NMUR2, KLF5, TFPI2, NUP50, MARCHF10, ZNF317, GSTA4, FAM3D, DPY19L2, NEGR1, SERPINB6, EDC3, GALNT18, SLC6A15, VKORC1L1, PPARG, CBLN4, FGF20, PCDH8, RAP1GDS1, MRPL3, IL36R, RFTN1, ORM1, A1BG, EBAG9, STK3, LIMA1, ADRM1, DUS2, MICU3, FOXA2, ATP2B2, ST6GALNAC5, DEFB125, ANKRD50, TTI2, PCSK5, KIF1B, NSG2, SPHKAP, STAB2, TTC39C, NLGN4X, COA8, ADAMTSL1, EXOC8, BICRAL, ZNF648, XKR6, HHEX, SEPTIN9, CLRN3, SORCS1, DNAJB6, TLR4, DPP10, S1PR1, SPECC1, CREB5, ARHGAP24, CD4, SPINT3, KCNN2, COMMD9, NTM, THUMPD2, ARHGAP15, CDRT4, PHACTR2, FZD6, CPA6, MELTF, NT5DC3, SLC14A1, BMPER, VPS8, CTTNBP2NL, RAB37, DRD5, ANO4, N4BP1, LAMC2, GSDMC, KCNK2, EFCAB9, PTPRM, IMPG1, NEMP2, FAM107A, KDM6B, STON1, EFHB, MDGA1, NR3C2, GSTA3, ZNF831, EEA1, SCMH1, S100B, TTC14, BPIFB4, UTP18, LBP, LRIG1, SPACA3, TMEM106B, DIXDC1, PLCXD3, GALNT8, HIBCH, LEF1, ALG10, CSH2, IBA57, COA6, SLIT1, URGCP, MYH2, CFAP57, CD99, HMCN1, NCAM2, OTX2, STIM1, MDFIC, ERICH6B, IVD, CHORDC1, ADGRL3, PLPPR1, CA8, PTPRN2, ACP3, ABCA12, PIK3CB, ABCC8, NEURL1B, FTCDNL1, IGFBP5, CLMP, NR1H4, APOL3, LIN7C, TMEM266, CNR1, GALNT17, VWC2, SMLR1, NREP, OR5M9, CABS1, TEAD1, EIF3D, MAPK10, SRARP, ANO2, MANSC4, CDH13, CECR2, TRPM3, DAP, CCDC177, AVEN, COPB1, TMEM135, ALDH1A1, OR2T2, WNT7A, THSD7B, DAB2IP, TCF4, CNOT4, FAM124B, PAX6, TRPC6, DRGX, CCDC60, H2AC6, SEMA3C, RORB, COL19A1, NSA2, PARVG, HS6ST1, CELF2, RTCB, VAV1, MGAT5, CERKL, DNER, CDC23, GYS2, RAD52, AMN1, NMRK1, PRKG2, SCUBE2, COX11, RTP1, SAMHD1, PES1, METTL14, KCNIP4, LYZ, BTBD9, EDNRB, BANK1, CCSAP, TEC, PTPRT, SPATA21, COX7A2, BET1, UGP2, ZNF75D, ROBO1, CTNND2, NCF4, BRF1, TNFAIP2, LSAMP, CDH23, IPMK, RHOBTB1, CLDN14, JMY, MTF2, KIF16B, ICOS, BCL10, LSM5, UGT1A6, NT5C1B, TLN2, HIVEP3, ZFAND3, TBL1X, TMCC3, CLPB, SDK1, SAXO2, CACNG3, KIR3DL2, ZC3H13, RTKN2, SHISA9, PRKN, TNC, SF3B5, FAM193B, PPP2R2B, TACSTD2, PLG, YTHDC2, CXCL2, HSD11B1, SLC1A7, RASGEF1B, HAP1, TTC12, PMS1, TMEM242, DOK5, MAFB, CHAF1B, NELFE, CASP8, KDR, VPS35L, SHOC2, ADGRB3, OR5BS1, SEPHS1, SFR1, NKAIN3, RAB38, SIPA1L1, RNF103, ACSS2, GALNT13, CEP290, COL4A4, CADPS, LRIG3, NPS, VCAM1, SYNPR, SIRPB1, SBSPON, SYNE1, MYO5A, SMIM17, CDH10, CCDC88C, TAOK3, DAB1, UNC5D, CXADR, FAM184B, MRPS30, SRRT, NCOA6, HNRNPA0, OR2C1, PALD1, ACADL, FOXN4, CRBN, PRKCB, SORCS3, PLPPR5, AQP8, GRAMD1B, SLC35D1, RBM20, RGS2, FSIP2, DROSHA, CDK18, TPGS2, KCNMB1, COX10, POU2F1, SKOR2, GPR151, SLC7A14, MEIOC, FRMD4B, CNN3, ASAP1, FOLR2, SPATA16, IFRD1, SERTAD4, TMEM247, LIMS1, DYNAP, ERICH6, S1PR3, ABCC9, OXGR1, CD38, SLC39A11, EID3, WRN, MCEE, TAB2, FBRSL1, CRYBG1, KLHL42, ETV2, TMEM45B, NR2C1, NIBAN1, YPEL2, PAPPA, KIRREL3, DYNC1I1, MSTN, IFNGR1, CCDC68, TIAM2, TTC21B, SSH1, SLC35F4, COMMD10, DMRT1, CNTN3, COL24A1, KCNJ3, PDE1C, SAP130, ANTXR2, HINT1, VPS13C, SAA4, CERS3, GYG1, CCL5, RCAN2, FANCC, GARIN2, EHBP1, MAPK9, FOXO6, LRRC30, MCPH1, ATP1A3, DHTKD1, TECRL, SV2B, PROX1, ARHGEF28, CNTNAP5, ASPNAT, TIMMDC1, LYSMD3, TPD52, CHCHD3, ADAMTS18, TREM1, IRX2, MSR1, NRP1, EYA1, KCNIP3, PLXNC1, BNC2, MARCHF11, AP1B1, CYRIA, CCDC71L, TLX1, SERPINB8, TRIM36, HNMT, BAIAP2L1, TGFA, CAMK1D, ACTBL2, TMEM120B, COMMD7, RAB27B, PROK2, CFAP263, DHRS7B, TMSB10, KCNJ6, CALCRL, BMAL1, ZNF536, BMPR1A, BYSL, ITGB3BP, TRPC7, DHX40, GLT1D1, GALNTL6, MMAB, GNAL, VGLL2, CALD1, SLC13A4, PLCB1, GRIK3, ASAP2, TMEM41A, GPR160, IFI35, ZDHHC14, NSUN3, RAPGEF2, TRIM25, CPED1, F13A1, TAX1BP1, CACNA2D1, OTOP1, ADAMTS16, LYN, KHDRBS1, AARS2, IDI1, FST, KCNK12, HPS3, CCDC3, KDM7A, GYPC, CHRM2, CLINT1, DIS3L2, CXCL12, ARHGEF16, RAD23B, DPYSL5, CST3, POU3F1, PPP1R1C, GABRG3, MAST4, SIRPA, MINDY4B, ZNF280D, MAGI2, ALKAL2, ERICH3, FAM8A1, SEPHS2, SNAPC1, WDR87, NDUFA9, FMO2, GABRA2, FSCB, RNFT2, CCDC50, CMBL, ZNF462, PDGFRL, EPDR1, FETUB, CC2D2A, NTRK3, NEUROD1, UCHL1, GTF2H5, CDH4, NEDD4L, KHDRBS2, MFSD11, AAR2, LAMP3, SUN3, AK4, CAPNS1, KSR1, SACM1L, KLF3, ALX1, SLC25A24, CPNE5, SETMAR, RFFL, FAM181A, TAMM41, XYLT2, APBA2, SALL1, NTSR1, CRISPLD1, PTPN20, DENND1B, NOL4, RTN1, ACVR1B, ENPP3, SCFD2, POU6F2, TRUB1, FLRT1, TANK, IGF2BP2, RERG, TRIM35, ITPR1, CTNNB1, CLN8, ADAMTS15, CRP, PLEKHB2, GNA14, ITGA4, OXCT1, MINAR2, AGO3, GALNT1, RIMS1, PIK3R3, HCN1, NNT, PRICKLE2, ENC1, MGAM, LCP1, ZDHHC20, ADPGK, CLIC6, KIF5B, OLFML1, AP1S3, LRRTM4, BMP5, TTC9, SACS, TIMP3, CD163L1, TEX2, INHBA, ZNF280A, LYPD6B, VEPH1, PDE1A, WDFY1, PRNP, GAS7, KCNMB2, BRINP1, MTHFS, NAP1L5, RAB3C, PREP, GINM1, GJD3, ARHGEF4, ARHGAP22, EPHB6, ANKRD31, SNRPA1, TNK2, IL17F, STK32B, FAM133B, DIP2C, OLFML3, ANKRD1, ACKR2, KIF2B, HTR1B, POFUT3, COMMD1, SNAP47, COL6A3, LEPROT, FSTL4, MDN1, KYNU, SOCS7, BOK, CD109, DNAH17, SSPN, DENND11, SMC2, PRSS22, GPHRA, HMGN3, DOCK7, ANKRD9, ZP4, FILIP1L, PCDH17, OXR1, PM20D2, TCHH, CPXM1, ZFPM2, TSPYL6, ALDH5A1, TBX18, APPBP2, PHYHIPL, VWA5B1, ADAM12, GPR141, NABP1, ETFA, GPR63, PPP2R2C, RSU1, MBL2, ASF1A, HMGB4, TCAF2, NUP35, RIMKLA, IER5, CCDC186, GPAM, CSF2RB, ARMC3, LNX1, RAB3B, MYO7B, LRRCC1, TNRC6A, CLYBL, CAV2, DLG4, GPRIN3, IQUB, TRIM2

Column: FSB2-35-e21882-s006.xlsx-Pituitary-symbol
Genes (1007): AKAP13, GALNT18, TMED1, LPO, MRPL36, ABCG5, ESR1, ADGRL3, ETV6, FLT4, TFEC, SUSD3, TAFA4, NLE1, TBC1D1, ANGPT4, EYA2, IL31RA, NDST4, FPGS, HPDL, ZNF366, CCSAP, SMIM32, PRR3, KRTDAP, NSG2, PPP5C, MRI1, TWF2, AGTPBP1, FAM13C, ITGA4, HSD11B1, LEPR, PRR16, ZNF18, BPTF, CXCR6, IGF1R, DNER, TMEM114, SPOPL, TEKT5, SEPTIN9, ASTN2, ISLR, RC3H2, FCN1, PLEKHB2, LRRC75A, KCNC1, KNSTRN, CTNNA2, GLT1D1, DNAJC16, SNAP25, CRYGS, AKAIN1, CCL24, FLRT2, NMRK1, AXL, RDH16, ANKH, GPX8, CHRDL2, DMRTA2, EBF3, ARHGEF10L, PARP12, CROCC, METTL17, CD109, LAMB3, FGFBP1, ZDHHC14, CELF5, KBTBD8, SCHIP1, NTNG2, KIRREL3, BHLHE40, IFI35, DZIP1, ANKRD29, TBC1D5, DPF3, FBXO33, FRMD4A, HIVEP3, CLMN, MLN, ADARB2, SNX25, CDH23, DRC5, SDC1, UCMA, AP1B1, ZNF511, MMD, RAB3C, BCL10, NUMB, GADD45G, PDE7B, NF1, CACNA1C, COX7A2, TRIO, PSMC4, EDN3, SEZ6L, DCTD, IFNGR1, GNS, MAN2C1, SPRED1, LRIG3, ZNF438, PAXIP1, NPC1, HRH1, SYNPR, MCTP2, SACK1B, PPP3R2, FGFRL1, ANKS1A, IRX1, POGLUT3, ARHGAP24, AQP1, KIF13B, NEURL1, DNAH9, TMEM254, FMN1, TNFAIP2, KIAA1328, LRRC20, LIG4, LHFPL2, BCL2, FDXR, EHMT1, HTRA3, KRT77, UGP2, PROCR, ZFYVE9, FGF10, TNFSF13B, RIOK1, LRRTM1, RTKN2, IGSF6, MRPS30, AP5Z1, WDR91, PGBD5, CSF1R, ABCC9, ACOXL, FAM161A, QSOX1, PSME4, PIK3CG, RAI14, ST6GALNAC3, COLGALT1, ADAMTS2, GPR63, ARMC3, FRRS1, MUC3A, ATPAF2, SMIM23, NEDD1, YTHDF1, SLC6A6, OTULIN, NAALADL2, CSRP1, ITGB5, CELF4, ZNF750, FGF3, OLFM1, WSCD1, HSPA1L, ST6GALNAC5, ABCB8, ALDH5A1, KLF13, DAW1, CDH4, ZNF385D, ARL14EP, TAMM41, ZFR, RCAN2, TRIM24, ZBP1, CARTPT, OR5D14, ZPLD1, ZNF527, EDARADD, IGSF11, PARD3, CCDC33, UGT1A6, AP2B1, AARS2, PRKCH, PRICKLE2, KLHL25, AMN1, IQGAP1, LYPD1, PLPP3, BCL6, COL1A2, TMEM230, USP7, CA8, CCT6B, CDHR3, ITGBL1, XKR6, IFRD1, MDGA1, ATP13A4, LMX1A, GTF3C4, TTC14, EYA4, GEMIN5, RBMS3, UBE2QL1, TMEM235, CORO2B, SLC18A1, RIMS1, SEC22C, ZNF326, ANLN, MAB21L1, TIAM1, DISP1, MAD1L1, FAM78B, CD34, PARP8, EDNRB, EPS15L1, TLR3, ACTA1, ZNF862, CIAO3, KLHL12, SDK2, NIN, LRP1B, SGPL1, TCF12, ERBIN, ICMT, RAPH1, TYRP1, CHGB, KANK2, COG7, CTNND1, DNMT3A, BRINP1, NAP1L4, ZNF281, ZNF148, UBE2U, SND1, NUF2, EFCAB5, FRMD5, RALYL, FKBP6, GRM5, RELB, PCBP2, FZD1, TMX1, PARN, MAP2K6, TASP1, KCNMB2, MPDZ, SPTBN4, CDH11, PRPSAP1, PLCE1, ELFN1, ENTPD3, ANKAR, PCSK5, SLCO4A1, GTPBP2, ROBO2, SLC25A13, RFX3, BASP1, NT5DC3, PDLIM3, NIPAL4, TBC1D9B, TCF15, ZC3H7A, HIRA, CCNJ, MEGF10, ABCA13, NIPA2, UGT8, MED30, MRFAP1L1, NTM, USP13, TMEM35B, IFT122, PLEKHA7, PRDM5, SMIM11, ZMIZ1, FBN3, SLC2A6, KIF16B, PLPPR1, SH3YL1, SLC30A5, CDH7, MGST2, SH3BP4, CEMIP2, FAM107A, CEP128, RNPC3, IL36G, PTPRJ, TSSK4, HERC1, ZFP42, VSNL1, ZNF827, KATNA1, ANO4, ACYP2, DDX27, MYCL, MIPEP, SIRPA, POU1F1, SLC6A2, CCR9, PLCB4, TRPM3, TMEM68, SH3GL2, FNDC1, PALM2AKAP2, TLR4, DLL4, KLC2, PDE1B, CORO7, ARF4, AGA, SEL1L, SI, CXCL13, PAK4, TRHDE, STRA6, GHR, ANKFY1, SLA2, SAMD4A, STK32B, LGSN, LDB2, MTUS2, VGLL4, STK3, ZNF280B, MAP3K8, WIZ, KHDRBS3, PCK1, TOLLIP, TBKBP1, HS6ST1, TLR2, RGS6, RASSF6, PBX1, METTL21A, DLC1, SLC29A3, DENND1B, TBX18, TPGS2, PPIL2, DUSP19, KLK14, STK32A, ITSN2, PTPN14, FAM110B, LSM8, ZNF572, SERPING1, DCDC2C, SLC12A2, ADAMTS18, FCGBP, MYO10, MARCHF3, KLHL1, GRB10, NCAPG2, MGAT1, SLC25A21, DRC8, CAPN7, CHAC2, SHISAL2A, CHD6, ASB4, KCNH5, WFDC3, MNX1, MCFD2, BTBD9, CEP135, C1QA, GRIN2A, MSGN1, POFUT2, ADGRL2, ARHGAP26, CXADR, PDE1A, HTR1F, FAM110C, EGFLAM, YTHDC2, RAB3B, SEC61A1, IGFBP7, CSMD1, COL6A3, PTGS1, PISD, CYRIA, KLHDC2, VASP, HDAC9, SEL1L2, MGME1, KIF1A, PLXNC1, RMI2, RAB11FIP4, SEMA3C, ICE1, DNAJC24, PRUNE2, ZFP36L1, CA10, UBE2O, VSTM2A, MAST4, VPS13D, DPPA3, H2BC11, IGF2BP2, CCL8, RGS7, CCNF, JPH3, GRIN2B, IPMK, ENPP5, SRR, LRRC8B, GABBR2, THBS2, CDH12, SRSF1, PSD3, MIMS2, CDCA7L, MSTN, RAPGEF5, EPHB3, KDR, TMEM184B, B4GALT4, SOD1, AGK, ORM1, RAP2A, PIK3R4, SGTA, SEMA4D, TRARG1, ANO2, HINT1, SV2C, CDC50A, MESD, RETREG1, ASIC2, YIF1B, RHBDL3, ACTBL2, CUL9, GATA3, DDX46, LMBR1, LPP, EVI5L, GABRA4, TRIM52, OSBPL9, SLITRK6, TNR, TXNRD2, TRRAP, RFFL, ALOX5AP, TAS1R2, GJD2, TBL1XR1, SPDYC, ARL15, ARMH1, LPCAT1, RRP12, ANK2, TPRG1, NTS, DRD5, AXIN2, RNF32, CCDC71L, BMP8B, PRPS1L1, TTC27, FZD10, PSORS1C2, KCNS2, NTSR1, PPP1R9A, ZNF287, ARHGAP35, CPPED1, ARHGAP28, LGMN, NNT, ZNF831, RNF34, WRN, KIF19, PXMP2, SCUBE1, BCS1L, MPP7, TBX2, SIK3, ADAMTS9, RNF220, TTC7A, LCORL, LSP1, LRMDA, MSI2, MAPRE2, SLC25A4, TMEM65, PRDM1, NAT8, GGA2, CAPZB, VWA5B1, LPIN2, CCL1, ABCD3, ZNF132, BPIFB4, P2RY14, P4HA1, USP36, FHIT, GLB1L2, KITLG, SCD5, IL17F, VPS18, ATP6V1H, NTRK3, TCL1B, WNT7B, CCDC60, CALCOCO1, GBE1, GALNT14, IGFBP2, PRPF4, ADGRB2, MX1, LRRN2, TMEM260, RYR1, DENND5B, ATP6V1G3, MAN1B1, TRIP13, SYCE1, BTNL9, DOK5, GFI1, AGAP1, MYO3A, RAB7A, PTGER2, BRD4, SHPRH, SWAP70, CCDC85A, GFRA1, MRPL35, CRACDL, GABRA5, PTPRE, MACC1, MRTFA, CDKAL1, HAVCR1, AK4, TMEM220, CLRN3, COMMD7, UNC93A, ZKSCAN7, IQCM, YIPF1, NSFL1C, NAT1, PDE4D, DERL3, CNTN2, ZNF804A, CLEC19A, SDC3, DHRS9, PDCD4, GABRA2, RAPGEF4, TNC, KIF3B, OPALIN, ACP1, DMAP1, TIAM2, NME8, SNRPA1, XPO1, STX5, SLC2A2, TMCC3, TIMM17A, ABTB3, LRFN5, HEATR9, FASTKD3, SPATA32, DNAJA3, DOCK10, RNF144B, ST8SIA5, ARK2C, MAF, CRB1, BIRC5, ERLN, GJB5, NTRK1, ABHD5, NKX6-2, ELMO1, CRMP1, FAM120B, KCNJ12, ZNF75D, PHTF2, MAPK8, CLIP4, CBLN2, PPP1R13B, NCAPG, LRIG1, CHRM2, TTLL7, DACH1, TESMIN, ATXN7, POMK, NCF4, SQOR, KCNJ11, TNK2, SLC25A26, NOVA1, CTNNB1, CCDC174, LRRTM4, SEMA5A, RIPOR2, EPB41L3, MYL10, DUSP3, RBM43, TGIF1, NUDT12, GABRB3, HS6ST3, ACAD9, MIER3, EPC1, ASPNAT, SLC14A1, TBL1X, IQSEC1, UNC5CL, SLC6A1, KCNIP4, TUT1, PPM1F, PGAP3, TCP11, TRIM25, RPA1, SLC37A1, REG3A, TMEM192, CTNND2, PI16, BARX1, ERG, CASTOR2, SEC14L4, TRIM8, MMD2, ARHGAP44, SYNDIG1, SOX11, USH2A, CAMSAP2, BMPER, TLR6, PLA2G2A, NRN1, PPP2R2C, CD180, PADI2, MDGA2, ROBO1, OPRM1, OXNAD1, RAG2, GALNT2, SKIC8, SCPEP1, FOXE1, CLN8, NME1, POP1, PNPLA4, PAPOLG, TLE3, PDK2, JMY, NELFE, NEBL, SLC38A10, MYO16, ABCA1, GALNT16, CSH2, CPN2, SERTAD4, SLC13A1, GPAM, CHRNA3, KRAS, G2E3, AMFR, MCOLN2, ATP1A2, SMIM20, SOST, SCN5A, SORCS3, PRKCA, ABCB11, ARHGAP32, GNG7, PANK3, MTCL2, MAP1B, ADPRM, DNAH17, NINL, HRH2, THEMIS, TMEM44, CBLIF, ATP10D, TUSC3, PRKCI, ACACB, RASL11B, FRMD1, SH2B2, MNT, FGD5, TMEM247, LIMCH1, DAB2, RBM20, MAGI1, GRAMD1B, GXYLT2, PRKAR1A, PYCR3, MSRA, RIC3, FANCL, TRAM2, CFB, CLNS1A, PDLIM5, NKX2-3, ITPR2, MYC, MSH6, DIS3L, TOMM34, DCXR, PCDH9, SUPT4H1, FBXW8, PML, CEP170, ZNF333, ANKDD1B, GNAI1, OR2I1, FSTL5, MLXIP, SLC2A10, PAX3, OSBPL1A, THUMPD2, TAPT1, AGBL4, CCR6, SYCE3, SLC37A3, RGS5, SCN8A, PKHD1, ALCAM, KYNU, SCN4B, ANXA1, TTC22, ANKRD33B, RAB3GAP1, KIAA1217, CAMK1D, WDR87, COL12A1, SAP130, COL6A5, SLC39A11, MGAM, TMED10, CDH2, ADGRF5, CUL1, TTC9, DZIP1L, BPIFB3, TFF1, CCDC126, DCC, GPR149, ST8SIA2, ACOX1, ACSL1, SLC9A1, MPP2, GPATCH2, CAMK1G, GUCY1A1, FBLN2, ADRM1, MYOD1, ARC, ELOVL7, DDHD1, ERGIC1, HCN4, ART3, PTHLH, TMEM229A, NLRP1, COBL, TNRC6C, CTPS1, ENC1, PKIB, TRIM66, RBFOX1, KCNN2, TFPI2, PCMTD2, RSPO4, FFAR3, ACAD10, BHLHA9, DPP6, NEURL1B, BEND3, SEM1, OPCML, MGAT5B, MAGOH, TBC1D32, SDR42E1, SULF1, PHYHIPL, RBFOX3, TBCD, JAKMIP3, PIK3R3, H4C4, SULT2B1, NT5E, CMTR2, SEMA5B, ACOX2, KCNH8, GDPD5, ANK3, DAP3, SHISA9, TLN2, ADAT2, WFS1, IZUMO3, PRDM11, SOX5, RNF4, CASP1, SPP2, LMNTD1, KATNAL2, LMO1, SCAI, ZNF618, EHD2, CLVS1, TMCC1, NEUROD2, RPS6KA4, CNTNAP5, PACC1, PACS1, CDCA8, GABBR1, MOG, FOXD2, DENND5A, EIF2B1, ZFHX3, RAET1G, TAFA5, GALC, FSCB, SLITRK5, MEX3B, ATP1A3, TTK, SPATA6

Column: FSB2-35-e21882-s006.xlsx-Testicle-symbol
Genes (1228): KCNH5, MAGI3, HTR1B, MAP2K5, SEL1L2, SV2B, TENM3, BMP3, SLC6A15, LARGE1, HES1, SAG, TTC24, ATRN, DHX35, SLC25A26, HS6ST1, EDEM1, LMNTD1, COMMD1, TENM2, CEP162, AGA, SYNPR, FLRT1, LRP1B, VRK2, LGR5, CD93, DSEL, RGS2, RXYLT1, TGFBR2, RARB, RNF182, RNF133, OTUD7A, SYCP3, ZNF750, QTMAN, GAK, PRICKLE2, BTBD9, RTBDN, NPR3, PDYN, EEF1AKMT1, MAPK8, TOP2B, IFI35, C2CD3, PSMD11, CFAP263, PIGG, KLHL25, PDK2, FSHB, STRA6, MS4A15, STK39, RGS22, MGAM, SIPA1L1, CYRIA, FAR2, TNS1, ALDH5A1, TBX4, OMA1, USP25, LYZL1, SAMD13, PIGM, SMIM20, LCN1, CWC15, CRTC3, NR2F1, PLPP3, ZNF75D, DMBX1, DLL4, ANGPT4, APOBEC4, NKX6-1, UBE2U, LNX1, ATOH8, VGLL4, ARL6IP5, PLBD2, ITPRID2, ELF1, ADGRL2, COL1A2, USP22, DMAC1, PPP1R9A, IFT81, C1QTNF7, ZKSCAN4, LSM8, UTP15, TMEM160, SCN5A, SLC6A1, NEDD9, TMX3, IZUMO3, ZNF462, GRM7, ZNF706, CADM3, LPGAT1, PIGK, MDGA1, ZNF804A, NLGN4X, NUP153, EPB41L3, INTU, TMX1, HEXB, MYO3A, UBE2E3, SP8, TIAM1, BICRAL, PACS1, AUTS2, HOXB9, TMEM260, MRPS30, ZNF281, CNNM2, CWF19L2, NLRP1, TMC1, FAM170A, PCDH18, DNAH17, APPBP2, ANKS1B, SP3, TASP1, CCR6, MEI4, KIAA1217, NRSN1, RESF1, UQCRFS1, TP53BP2, ZBTB35, IFT54, ZBTB16, NME8, MRPS6, TMEM266, QDPR, AFTPH, MSI2, NUP107, MTUS2, MAN1B1, ABTB3, B3GALT5, SDHC, GHITM, PMFBP1, SIRPB1, ABI2, PSMD5, MPL, GLRX, CBY2, SPINT3, GPC6, MTPN, HAO1, SH3YL1, NSD1, JPH2, NFATC1, LRP1, EEA1, ONECUT2, KRT222, RRAGC, FBN3, PARD3, RGS5, GORASP1, LRRC31, BBX, EPHA7, NGRN, MVB12A, FANCC, CDH19, TFAP2B, NAALADL2, RBM20, TBXAS1, DENND1B, OXGR1, RASAL2, DHX8, CA10, MGAT5B, DDAH1, ETV5, APOB, SLC16A7, ADD2, PTPN13, TBC1D21, CGAS, CD96, SBF2, PLCB1, INSR, NEO1, MAP3K8, SLC39A10, OPRK1, SLFNL1, AQP4, ZNF148, ATP23, SAE1, DUS2, TRPV6, DACH1, KALRN, ESR1, SDR16C5, EDN1, FBLN2, EFHB, GALNT2, SLITRK1, APOL3, SLC25A24, UAP1, SYNM, RAPGEF2, TIMP3, EYA4, SOX5, SYT14, SGPL1, PPP2R2C, SCN10A, CYP4F2, EPS15, ATP6V1H, GBX2, DCLK2, MANSC4, PLXNA1, CHAD, ERCC4, SECTM1, MYO18A, OR4D2, PHC3, CRYGS, KMT5B, TNFAIP2, PARP12, PRRC1, PLXNA4, PRKCB, PDE3B, COMMD7, IL20RA, PIK3C2G, NXPH1, CNTF, PTPN3, CD109, ADORA2B, POP1, BMAL1, KIF2B, PDE7B, SMARCD2, MRPS11, SLITRK6, TPST1, PLD1, IGFBP2, NOL4, OTULIN, HEYL, TENT4B, SOST, CTNNA2, CARTPT, PLEKHM3, CAMK2D, ABCD3, ABCA1, LRRCC1, PUS10, GULP1, RABGAP1L, STK32B, ADH7, GLDN, ZBTB49, DOCK1, EGFLAM, OPALIN, PKP2, MSTN, WNT16, ZNF835, MYO7B, KBTBD12, SFRP2, NIPBL, ZNF385D, EPB42, PGAP3, RPL10L, LRRTM1, CD300LB, PLLP, TMEM63C, SMIM12, DOK5, WSCD1, DENND2B, SI, ARMC12, PPP1R1C, CLIC6, SLC26A5, RBM44, PON1, TUSC1, C5AR1, FOXK1, POLR1A, PTPRD, PLEKHG6, FAM161A, PKNOX2, RGS7, SNTG2, SNX24, SNX29, UBE2D4, ARMH2, RALB, BRAF, ZC3H11A, NOVA1, FGF3, MROH7, TANC2, STX18, SERTAD2, POU2F1, SPATA17, TBX2, OR52W1, AGMO, PROX1, LRRK1, CBLN4, MYRIP, RFTN1, ENOPH1, GSTP1, LRRC73, DPP6, MYRFL, NOG, NCAM2, SCN3B, AKAP6, TMEM40, ACOT11, ID2, DUSP10, SNRPB2, SKIC8, ZSWIM6, EPHA3, MRPL39, ASIC1, CHRNA3, TPPP2, MTERF1, RALYL, FBN1, CORO2B, SUSD1, LMO3, LAMA3, ACVR2B, PLXNC1, THAP4, VPS37C, NDUFAF1, CLEC3A, RPAIN, ICE1, SPSB4, TEX22, MYH9, SRGAP2, BIRC5, SKIL, ZMAT2, COPRS, SPARC, SYNE2, MIPEP, NOD1, SLC14A2, ANKRD29, ACTR3B, KDR, SRPK2, MANBAL, MED30, TAFA1, ARHGAP24, OPRM1, IGFBP7, ATP10D, IRX1, SAP130, PACC1, ARAP1, OR2I1, EPHA5, KCNJ3, EFL1, H4C4, FAM13C, CEP112, BMP8B, PDCD4, NMBR, SLCO5A1, STYXL1, RASGEF1B, SOD2, FREM1, PDZRN3, RORA, NDUFAF4, BLTP1, TFAP2A, DLG5, TRAF3IP3, NINL, LPIN2, PDE1C, PTBP2, SHISA9, POLN, NSG2, TAFA2, JMJD1C, COBLL1, EXD3, ARPC2, ANAPC13, ATXN7, DHX40, CTSH, BBS2, XPNPEP1, CLIP4, PHTF2, OR2AG2, RASGRP3, PKHD1, WDR48, BCAS2, ZBP1, SHOX2, NGF, ASPH, FIGNL2, KLHL42, PAK4, KCNMB2, ABCC8, CXCL12, ZNF397, FRMD4A, SLC36A4, STK33, CARMIL1, ACTL6A, CFAP20DC, RBFOX1, TACSTD2, KCNT2, OR1J1, POT1, LDB2, PTPRG, ADCY2, PBX1, RYBP, NEGR1, CTXN3, LMCD1, IL23R, DGKH, NTN1, NIPAL2, DCXR, CDH12, NAT16, ST8SIA1, SLC38A10, SLC39A8, PTPRE, NOSTRIN, CDH7, RHOV, OSBPL6, CAPS2, ROBO2, PIK3C3, MYOG, NFIA, CTNND2, MX1, LHX1, CNTNAP5, LMX1A, FCRL1, SHPRH, CGNL1, AKAP9, CDC42SE2, SDR39U1, SP5, TLR2, TNC, SSPN, CSMD2, PKP4, GABRP, CPNE5, TBC1D5, IQSEC1, TRIM36, CUL9, TTC22, IGLON5, EPHA1, MAP2K6, FNDC1, ANK2, DEFB112, FAM47E, ZBTB12, CSGALNACT1, ARK2C, CYP2C18, CYP3A5, NAV3, CYP2J2, ATXN10, RRAS2, TLR4, SH3BP5, NMRK1, SORCS1, PLPP2, ZC3H7A, ODF4, FSTL5, ACP3, TMEM230, MCCD1, VGLL3, ADAMTS9, FOXG1, GPR22, LCORL, GSX2, ARFGEF1, PAMR1, SKAP2, CAPN1, PNPO, LYSMD4, LDB3, LRMDA, KCNE4, CCDC85A, ASAP2, ANKS1A, F2RL2, KAZN, VAV3, PRG4, SIN3A, CCNYL1, TRIO, ISL1, RIMKLA, CAVIN4, BEND5, THOC3, AARS2, C1QL3, PTPRM, CATSPERE, GRIP2, GALNT17, FAT4, ORM1, CALCRL, TLN2, RAD54L, CNTNAP2, NIPAL4, LMNB1, RPRD1A, OR52B2, SLC29A3, DRGX, WDR76, RAB3C, AFG1L, PTGER2, B3GNT2, MPP2, SYNE1, SERPINH1, BMP6, SOX6, BLOC1S4, KLHL31, TMCO5A, TBL1X, GADD45A, KIRREL3, RNF144B, DPPA3, SLC12A2, LRRC1, BMPER, YIF1B, SLC39A11, MS4A18, PLEKHA7, PAH, LMF1, KCNA4, RCAN2, WDR20, CDCA7L, HIGD1C, MBOAT1, TMEM182, FAM13A, PPP2R3A, EED, AHDC1, CNMD, ETV1, SMC2, HIBCH, ABLIM3, INPP4B, RGMB, CHKA, PALM2AKAP2, SPNS1, DYNAP, POU1F1, PLPPR5, CRHBP, ASPM, ASIC2, RNF121, TRIM24, CMC1, SMG6, KATNAL2, ADGRB3, INSYN2B, SERAC1, MAP2, MYO10, ARHGAP29, MTRR, LRATD2, LGSN, UMAD1, DPYSL3, SLC38A9, SYCE1, CTTNBP2NL, AFAP1, SLC66A1, CYB5D2, CDH6, LHFPL2, HHEX, ABCA4, MYO15A, USP6NL, JMJD7, INPP5D, OR5I1, IGSF21, PADI2, SIAH1, SH3BP4, ALKAL2, CSF2RB, CADM2, IQCM, NKAIN2, GNRH2, ADAMTS12, KRTAP8-1, NELFE, DDX46, ZMYND11, PRDM4, BMP5, WFS1, SH3RF2, CLIC5, LRRC30, PALMD, MAGI2, PPIE, SCD5, AMOTL2, GINS1, SMG5, ABCC9, ENC1, HERC1, WNT2, LPAR1, BPIFB6, ATP2B2, USP24, PWWP2B, CBLIF, TMEM242, POLQ, ARID1A, POFUT2, FOXRED2, ZNF831, SPATA13, TXNDC11, UCMA, PRKD2, FBP1, ERLIN1, UPK3B, RHBDL2, IRX3, EDNRB, RPS29, TLE6, TSPAN16, FHIT, TMEM220, PLEKHS1, CDKAL1, ADAMTSL1, ITGA8, EVC2, TBX18, SCPEP1, MYL10, NINJ2, AKR1E2, TANC1, ELMO1, EDAR, MAGOH, OR5AN1, SMC5, EPN3, MED19, SLCO4C1, GRP, ZNF18, CACNA2D1, CDK17, PRR5L, ADGRA3, HS3ST1, RAB4A, GLYATL3, WDR87, SNORC, GLYAT, ASNSD1, THBS4, ELK3, CD180, P2RY8, PNPLA1, ZNF385B, MIER3, CDH17, MRPL16, SLC5A11, PRNP, ITGB1BP1, PCDH17, TNPO1, ADARB2, SHKBP1, CDH2, ANKRD50, GCM1, CDC5L, CENPC, CCT6B, ADAMTS7, SNCA, DNAI3, GAS7, GPATCH2L, P3R3URF, NFIL3, SENP3, CRMP1, YPEL2, CELF4, BASP1, MYO5A, HVCN1, POLG, RBMS3, OXR1, DACT2, CDH11, TRPC3, SDC3, AAR2, PLPP1, DRC7, BBS4, LMO1, ZNF569, MYH13, XPO5, PXK, PLPP4, TENM4, PCMTD2, JMY, MFSD6L, PSME4, KLF7, MAP1B, RSPO4, TRIM38, CCR7, ALG10, ANTXRL, SLC37A3, ICA1L, DNAI2, TIAM2, SLIT3, PROP1, GNPNAT1, SLA2, RBM43, TBCE, NRXN1, MAPK10, CAMK1G, SCFD2, PLCB4, TMEM200A, TTC7A, LRRTM4, ARHGAP10, CRY1, MORC3, RPA1, CISD2, NDST4, PPM1D, TJP2, KIF14, WARS1, SEPHS1, MTMR7, PDE8A, SPECC1, EN2, KATNIP, IL12RB2, ZNHIT6, TNR, SLC22A23, MTF1, TAF4, UBE2G2, CHAC2, ATP6V1G3, SHOC2, TINAG, SMIM32, IL12A, NCALD, NUP210, SH3GL3, HAT1, SIDT1, KLF10, IYD, SLITRK5, ASTN2, CREB5, LSAMP, PCGF3, GNAI1, SLC24A2, NUAK1, MAST4, EFNA5, KCNIP4, DHRS7C, GPRIN3, EPB41L1, CEMIP2, ACTA1, ROBO1, NRIP1, RAP1GAP2, RPTOR, SPRY2, ST6GALNAC5, ENGASE, DNAI7, KDM6B, IFT122, FAM107B, CRACD, ZNF263, HIVEP3, ROR2, SLC40A1, ERICH6B, FGD5, ACER2, LCTL, SMIM23, DMRTB1, OR5M9, DNAJC16, GAS2L1, ACOX1, MALRD1, KIF3B, RCL1, GABRG3, PNPLA7, PTGS2, MDGA2, NUP93, RLBP1, AIFM2, PTPRT, SAXO1, ARL15, SLC7A11, CMAS, REEP2, SDHB, UBE2QL1, IGF1R, BHLHE40, GABRB3, AKAP13, NACC2, SFXN1, MARCHF5, ADIPOR1, KLC1, SPECC1L, CYTH4, CRADD, FAM193A, CACNA2D3, CUL1, VSNL1, CNR1, SNTB1, BRD4, KLHL1, BORA, RPS6KA1, ITPR2, ANKRD16, DPH7, SARDH, RPL7L1, H4C2, POU4F3, ARHGAP17, ARFIP1, PSMD6, PPP1R3B, TP53RK, RBM34, SERBP1, CSH2, SPTBN5, SORBS1, VXN, NUF2, TPO, KCNC2, LYRM2, EDN3, TMCC3, KBTBD8, WDR7, SOAT2, RHOBTB1, PARVB, PIN1, TAF5L, TMEM150C, TPK1, RBPMS2, CFAP54, CHDH, GATB, SPACA3, COMP, DPH3, EXOC4, PPA2, TIGD2, KIF16B, PCK1, KCNH8, SPRED1, PRDM16, YTHDF1, POU2F2, PELI2, TAPT1, TSPAN8, ADORA2A, BRINP1, CERKL, RWDD2A, KCNMA1, JCAD, FETUB, GINM1, CDH4, LRFN5, ZNF366, RTP2, MAPK4, SQOR, UNC5CL, CD34, ZSWIM5, OR9G1, TTLL7, NKX2-3, GLCE, MEF2D, CDK15, EPAS1, OXCT2, KHDRBS2, WDR3, PPP6R3, DIO3, NTRK3, GRIA2, TIFAB, CDC50A, PABPC4, NOS1AP, MTUS1, CPED1, ST7, ERG, LRRTM3, DUSP1, RAB7A, CAP1, ADGRL3, GPATCH8, CAMK1D, CXCL13, MRPL4, FAM135B, GFM2, KLHDC8A, DYRK4, ST6GALNAC2, KYNU, JCHAIN, RNGTT, CD2, GBA3, SEMA5A, STX11, CRISP1, RUNX1T1, GPR142, OR52M1, TBC1D32, CTLA4, SNRPA1, FRMD4B, KATNAL1, DGKG, KCNU1, IRX2, ARAP3, KSR1, ADAMTS4, DRD5, SPRY1, RAB20, COL12A1, CACNA1D, FGF20, DMRT2, STARD13, PPP2R5E, MTNR1B, MGMT, SCMH1, COQ8A, SLC6A2, CINP, ACP1, NT5DC3, COL25A1, TMEM245, ST8SIA2, USP31, DHRS7B, RAI14, MGAT5, GGA2, INSIG2, SNX1, SAMD4A, PTPRR, DNAH5, TAOK1, CPEB2, PIANP, ARHGEF7, SOWAHC, KHDC1L, TRPC7, TBL1XR1, HNRNPA0, IL17F, TMEM42, RHBDL3, DSCAM, PYGB, TMEM235, TNFSF13B, HMCN1, GTF2H4, IL12B, LRIG1, PHF3, SIRPA, KHDRBS3, TSPAN2, IL13, AK4, EYA1, EYA2, CAPNS1, MRGPRF, GABBR2, KNSTRN, TREML2, MYT1L, RAPGEF5, FRAS1, PPARGC1B, ECI1, TRMT44, RFFL, PITPNA, ERC2, NEK7, CCL5, PRMT6, EHHADH, CHRM2, JAG1, GTF2A1L, CCDC71L, COIL, PAX2, ACTL8, PDZD2, IL1R1, TSBP1, REV1, SV2C, MAFB
